Paper: PMC12721804
Source: Rummagene, which extracts columns of genes from supplementary tables. Genes are given as human symbols even where the study used another organism, and not in the table's order.

Column: NIHMS2123801-supplement-Supp_1.docx-6-Home_ID; NIHMS2123801-supplement-Supp_1.docx-7-Home_ID
Genes (6): C7, C5, C3, C6, C2, C4A
